Paper: PMC10812457
Gene lists read by software from the paper's tables and supplementary files (Rummagene). Names were converted to human gene symbols, whatever the organism studied; row order is not kept.

Column: animals-14-00176.nxml-Table_1-Symbol
Genes (36): AMBP, AMPH, ARRDC2, ASB18, CCN3, CHAC1, CLEC3A, CTHRC1, DSG2, ESR2, FGF1, FRMD5, FSTL4, GABRA5, GJB6, GLUL, GPR141, GPR160, HIBADH, IL5RA, KCTD20, KRT24, MARCO, MDK, MLANA, MMP10, MYH15, PGPEP1L, PTX3, RBP1, RHOBTB3, RSPO4, SLC25A30, TAS2R7, TENT5B, THBS2

Column: animals-14-00176.nxml-Table_2-Symbol
Genes (37): AMPH, ASB18, CALB2, CCN3, CHAC1, CLEC3A, CSRP3, DSG2, FGF1, FRMD5, FSTL4, GABRA5, GADL1, GPR160, IL5RA, KRT24, KY, MARCO, MLANA, MMP10, MMP7, MYH15, MYL10, MYL3, NMNAT3, NRGN, PGPEP1L, PTX3, RBP1, RHOBTB3, SBK2, SLC25A30, TAS2R7, THBS2, THSD7B, USH2A, VAMP1

Column: animals-14-00176.nxml-Table_3-Symbol
Genes (24): AMPH, ASB18, CCN3, CHAC1, CLEC3A, DSG2, FGF1, FRMD5, FSTL4, GABRA5, GPR160, IL5RA, KRT24, MARCO, MLANA, MMP10, MYH15, PGPEP1L, PTX3, RBP1, RHOBTB3, SLC25A30, TAS2R7, THBS2

Column: animals-14-00176.nxml-Table_4-Symbol
Genes (15): COL12A1, COL13A1, COL14A1, COL1A1, COL1A2, COL22A1, COL3A1, COL5A1, COL5A2, COL6A1, COL6A2, COL6A3, COL8A1, COL8A2, COL9A2
